Paper: PMC9968657
Gene lists read by software from the paper's tables and supplementary files (Rummagene). Names were converted to human gene symbols, whatever the organism studied; row order is not kept.

Column: 10038_2022_Article_1058.nxml--Loci
Caption: Inheritance in Man (OMIM) database as being involved in the development of PD (Table **1**)  PD-related genes registered in OMIMSNCAPRKNunknownUCH-L1PINK1DJ-1LRRK2ATP13A2GIGYF2HTRA2PLA2G6FBXO7VPS35EIF4G1DNAJC6SYNJ1DNAJC13CHCHD2VPS13CPSAP
Genes (18): PINK1, PSAP, SYNJ1, GIGYF2, VPS13C, ATP13A2, FBXO7, DNAJC6, EIF4G1, PLA2G6, UCHL1, CHCHD2, PARK7, HTRA2, DNAJC13, PRKN, VPS35, LRRK2

Column: 10038_2022_Article_1058.nxml--Gene
Genes (18): DNAJC13, FBXO7, CHCHD2, VPS35, SNCA, SYNJ1, EIF4G1, LRRK2, PLA2G6, PSAP, PARK7, PRKN, PINK1, VPS13C, DNAJC6, ATP13A2, HTRA2, GIGYF2
